Source: Rummagene, which extracts columns of genes from supplementary tables. Genes are given as human symbols even where the study used another organism, and not in the table's order.

Genes (27): SHISA2, DHRS2, LUM, CXCL1, C3, PTGS2, HS3ST3B1, CST7, CXCL10, SOD2, MMP3, IL33, ZIC2, LLGL2, MGLL, GFPT2, ECE2, HAS2, EREG, NRG1, PI3, TNC, CSF3, FBLN1, TXNIP, TNFAIP6, ELF3
Column: bjc2012199a.nxml--Unnamed_1
Caption: found that several dozen genes showed at least two-fold differential expression by TLS–CHOP siRNA (**Table 1**)  Differential expression probes between MLS cells treated with TLS–CHOP and negative control siRNAsGene symbolC14orf34GFPT2CST7NRG1PI3TNFAIP6TXNIPIL-24MGLLCSF3DHRS2C3C9orf26PTGS2CXCL1HAS2MMP3LUMEREGSOD2TNCTMEM46HS3ST3B1ZIC2ECE2CXCL10FBLN1LLGL2ELF3

Paper: PMC3388565
